Paper: PMC3535376
Gene lists read by software from the paper's tables and supplementary files (Rummagene). Names were converted to human gene symbols, whatever the organism studied; row order is not kept.

Column: 401_2012_1058_MOESM5_ESM.xls-Supplementary_table_3-Unnamed_2
Caption: Supplementary Table 3 (XLS 100 kb)
Genes (42): FHL2, YAP1, CCN1, PLAGL1, RORA, HOXA10, SFRP2, MEF2A, JUN, HOXC4, CXCL12, HCLS1, HOXA5, FOXD3, AHR, HOXA3, FOS, HOXB3, HOXB6, TNFSF13B, HOXC6, BMP2, HOXD8, HOXD4, HOXB8, HOXB7, BMP5, NR2F2, HOXB2, MED13L, HOXB5, KLF6, HOXA9, EGR1, ZIC1, TSHZ1, MEF2C, HOXA7, ERG, ZFP36, HOXC10, ZEB2

Column: 401_2012_1058_MOESM3_ESM.xls-result20-Unnamed_2
Caption: Supplementary Table 1 (XLS 125 kb)
Genes (85): FEM1C, TRIM33, ZRANB1, ERLEC1, MARCHF11, UBE3D, DCUN1D1, ATG10, NEDD4L, DZIP3, USP1, SPOPL, HECTD1, USP18, HERC4, RNF14, UBR1, ADAM9, SOCS4, MIB1, KLHL41, UBE3B, RNF111, RNF34, BUB3, SOCS7, HECTD4, CYLD, FBXO33, CDC27, FANCL, HECTD2, UBE3A, KLHL13, NFX1, PCYOX1, FBXW2, WDR5B, KLHL12, FEM1B, UBR3, FBXO11, UBE2E2, UBE2N, USP45, UBL5, USP34, SKP1, UBE2W, USP9X, ZNRF1, SUMO3, RLIM, RABGEF1, MARCHF5, HERC3, USP12, PJA1, USP31, FBXO41, FBXL16, FBXW7, RBX1, CUL4A, RNF144A, MAP1LC3A, TOM1L1, UBE2J1, UBE2D2, USP48, ATG4B, CUL2, FBXO28, TULP4, HLTF, ELOB, UBE2B, SUMO1, FBXL17, FBXL2, RNF8, UBE4B, MID1, ATG4D, SENP1

Column: 401_2012_1058_MOESM6_ESM.xls-Supplementary_table_4-Unnamed_2
Caption: Supplementary Table 4 (XLS 68 kb)
Genes (21): TIMP3, OGN, ECM2, COL15A1, LAMB1, MGP, THSD4, PRELP, COL1A1, LPL, NID2, COL13A1, TF, ADAMTS1, THBS1, COL28A1, FBLN1, DCN, COL3A1, COL6A3, COL1A2

Column: 401_2012_1058_MOESM4_ESM.xls-result20-Unnamed_2
Caption: Supplementary Table 2 (XLS 211 kb)
Genes (131): MTCH1, FAM110B, AGPS, GAD1, COQ10B, CKB, ATP5ME, PTEN, FADS1, COX11, PEX11B, PIN4, RALGAPA1, SMDT1, TFRC, PRDX5, MTERF1, UQCRH, MPC2, MRPL19, TSFM, STEAP2, EXOG, GPAM, NDUFA1, SFXN1, DUT, MMUT, MRPS25, APOOL, NDUFA3, PNKD, ARG2, ATP6V1G1, TIMM8A, ASAH2B, ETNPPL, ATP5MK, TRIT1, CDS2, KIF1B, NIT2, TRMT10C, PTCD3, NDUFB2, ATPAF1, NLN, AFG2A, TOMM5, BRD8, MRPL39, GRPEL2, NSD3, MRPS35, MRS2, MRPS24, ZFHX3, CREB1, PANK2, TAOK3, METAP1D, COX6B1, DNAJC5, TFB2M, NDUFA6, COX4I1, ABAT, SLC25A44, ATP6V0B, PAK5, NDUFB1, GHR, CPT1C, DLAT, TH, CYCS, RIPOR2, DHRS2, ATP6V1F, NIPSNAP3B, TIMM13, COX7A2L, GCAT, NDUFA2, ATP6V0E1, SLC25A24, ATP5MJ, UQCRB, UQCR10, NDUFB9, CHCHD2, PTS, MRPS21, PEBP1, ATP5MC3, CYB561, COX6A1, SLC25A11, NDUFAF1, PPOX, OPA1, CHCHD4, SLC25A14, NDUFC1, UQCRQ, ACSL3, MRPS18C, NDUFB8, CBR4, ISCA1, SNCA, COX7A2, TRNT1, MIEF1, UQCR11, GFM2, ACSL4, COX5B, BNIP3, TIMCC, NDUFB7, LETM1, SLIRP, MTCH2, MRPL41, NIPSNAP2, ATP6V1C1, SLC25A16, DNAJA3, MRPL35, NDUFA5

Column: 401_2012_Article_1058.nxml--Symbol
Caption: highly enriched in differentially expressed genes (Supplementary table 5). Homologues of 12 of the 1**6**  Significantly upregulated glutamate and GABA receptor subunits and genes in mouse and rat oculomotor nucleusFold changeGLUR11.83GLUR2GRM7GRIP1GRIP2GABRA15.62GABRB1GABRB2GABREGABRG1GABRQGABBR2
Genes (11): GRIP2, GRIP1, GABRQ, GABRG1, GABRB1, GABRB2, GABBR2, GABRE, GRIA1, GABRA1, GRM7
